Paper: PMC10792492
Gene lists read by software from the paper's tables and supplementary files (Rummagene). Names were converted to human gene symbols, whatever the organism studied; row order is not kept.

Column: mmc1.xlsx-Table_S1-Unnamed_1
Genes (327): A1BG A2M ACTB ACTN1 ADH4 ADIPOQ AFM AGT AHNAK AHSG ALAD ALB ALDH1A1 ALDOB AMBP ANG ANGPTL3 ANPEP AOC3 APCS APMAP APOA1 APOA2 APOA4 APOB APOC1 APOC2 APOC3 APOC4 APOD APOE APOF APOH APOL1 APOM ATRN AZGP1 B2M BCHE BLTP2 BLVRB BTD C1QA C1QB C1QC C1R C1RL C1S C1orf56 C2 C3 C4A C4B C4BPA C4BPB C5 C6 C7 C8A C8B C8G C9 CA1 CA2 CAMP CAT CD14 CD163 CD44 CD5L CD99 CDH1 CDH13 CDH5 CDHR2 CES1 CETP CFB CFD CFH CFHR1 CFHR2 CFHR3 CFHR4 CFHR5 CFI CFL1 CFP CHL1 CLEC3B CLU CNDP1 COL18A1 COL6A3 COLEC10 COMP CP CPB2 CPN1 CPN2 CPS1 CRISP3 CRP CRTAC1 CSF1R CST3 CTSD DBH DCXR ECM1 EFEMP1 ENO1 ENPP2 ERN1 F10 F11 F12 F13A1 F13B F2 F5 F7 F9 FAH FBLN1 FCGBP FCGR3A FCGR3B FCN2 FCN3 FETUB FGA FGB FGFBP2 FGG FHAD1 FHL1 FLNA FLT4 FN1 FUCA1 GAPDH GC GGH GLIPR2 GP1BA GP5 GPLD1 GPX3 GRN GSN HABP2 HBA1 HBB HBD HBG2 HGFAC HLA-A HLA-C HNRNPA2B1 HP HPD HPR HPX HRG HSP90B1 HSPA5 HSPA8 HSPG2 ICAM1 ICAM2 ICOSLG IGF1 IGF2 IGFALS IGFBP2 IGFBP3 IGFBP4 IGFBP6 IGL IGLL1 IL1RAP INHBC ISLR ITIH1 ITIH2 ITIH3 ITIH4 JCHAIN KLKB1 KNG1 KRT1 KRT10 KRT2 KRTDAP LAMP2 LBP LCAT LCN2 LCP1 LDHA LDHB LGALS3BP LGALSL LILRA3 LOC102723407 LOC102724971 LPA LRG1 LTBP1 LTF LUM LYVE1 LYZ MAN1A1 MAN2A1 MARCO MASP1 MASP2 MBL2 MGP MMP2 MMP9 MMRN1 MPO MST1 MYH9 NDST1 NID1 NRP1 ORM1 ORM2 PCOLCE PCSK9 PCYOX1 PDLIM1 PEPD PF4 PF4V1 PFN1 PGK1 PGLYRP2 PHB1 PI16 PIGR PIPOX PKM PLA2G7 PLEK PLG PLTP PON1 PON3 POSTN PPBP PPIA PRAP1 PRDX2 PRDX6 PRG4 PROC PROCR PROS1 PROZ PRSS1 PRSS3 PSAP PTGDS PTPRG PZP QSOX1 RARRES2 RBP4 RNASE1 RNASE4 S100A4 S100A8 S100A9 SAA1 SAA2 SAA4 SCGB3A1 SELENOP SELL SERPINA1 SERPINA10 SERPINA3 SERPINA4 SERPINA5 SERPINA6 SERPINA7 SERPINC1 SERPIND1 SERPINF1 SERPINF2 SERPING1 SFTPB SH3BGRL3 SHBG SOD3 SPARC SPARCL1 SPP2 SRGN TAGLN2 TF TFRC TGFBI TGOLN2 THBS1 TIMP1 TIMP2 TKT TLN1 TMSB4X TNXB TPI1 TREML1 TTR TUBA1B VASN VCAM1 VIM VNN1 VTN VWF XRCC5

Column: mmc2.xlsx-Table_S2-Unnamed_2
Genes (289): A1BG A2M ABI3BP ACE ADA2 ADAMDEC1 ADAMTS13 ADAMTSL2 ADAMTSL4 ADGRF5 ADGRG6 ADGRL4 AFM AGT AHSG ALCAM ALPL AMBP ANGPT1 ANGPTL3 ANGPTL4 ANGPTL6 ANPEP ANTXR1 AOC3 APCS APMAP APOB APOC4 APOD APOF APOH APOM ASGR2 ASPN ATF6 ATF6B ATRN AZGP1 AZU1 B3GNT2 BCHE BST1 BTD C1QA C1R C1RL C1S C2 C3 C4A C4BPA C4BPB C5 C6 C7 C8A C8B C9 CACNA2D1 CADM1 CD109 CD14 CD163 CD44 CD63 CDH13 CDH17 CDH5 CDH6 CDHR2 CDHR5 CEACAM1 CETP CFB CFH CFHR1 CFHR3 CFHR4 CFI CFP CHL1 CLU CNDP1 CNTN1 CNTN3 CNTN4 COL6A3 CP CPB2 CPM CPN2 CPQ CR2 CSF1R CSF2RA CTBS CTSA CTSD CTSF CTSL DBH DPEP2 DPP4 DSG2 ECM1 EGFR ENPEP ENPP2 ERAP2 F11 F12 F13B F2 F5 F8 FAM151A FAM20C FAP FBLN1 FCGBP FCN3 FCRL5 FETUB FGB FGG FGL2 FLT4 FN1 FSTL1 GC GGT1 GOLM1 GP1BA GP5 GPLD1 GPNMB HEG1 HGFAC HLA-A HLA-B HP HPSE HPX HRG HSPA13 HYOU1 ICAM1 ICAM2 ICAM3 ICOSLG IGFALS IGFBP3 IHH IL18BP IL33R IL6ST INHBE ISLR ITGA1 ITGA2 ITGB2 ITIH1 ITIH2 ITIH3 ITIH4 JCHAIN KLKB1 KNG1 L1CAM LAMB1 LAMC1 LAMP1 LAMP2 LCAT LEPR LGALS3BP LILRA3 LOX LPA LRG1 LRP1 LTBP1 LUM LY6G6F LYVE1 MARCO MASP1 MCAM MEGF8 MERTK MFAP4 MINPP1 MMRN1 MMRN2 MPO MRC2 MSLN MST1 NAA40 NCAM1 NECTIN1 NEO1 NRP1 NT5E NTRK2 OGN OIT3 OLFM1 OLFM2 ORM1 ORM2 OSCAR OSMR PCYOX1 PECAM1 PGLYRP2 PIGR PKHD1L1 PLD4 PLOD1 PLTP PLXDC2 PLXNB1 PLXNB2 PLXND1 PM20D1 PON1 POSTN PRG4 PRNP PROC PROS1 PSAP PTGDS PTPRF PTPRG PTPRJ PTPRM PTPRS PVR PZP QPCT RELN ROBO4 SAA4 SELENOP SELL SELP SEMA3F SEMA4B SEMA4D SEMA7A SERPINA1 SERPINA10 SERPINA3 SERPINA4 SERPINA5 SERPINA6 SERPINA7 SERPINC1 SERPIND1 SERPINF1 SERPING1 SHBG SLC3A2 SNED1 SOD3 SPARCL1 SSR2 ST3GAL6 SVEP1 TF TFPI TFRC TGFB1 THBS1 THBS2 TIE1 TIMP1 TNC TREML2 TTR UMOD VASN VCAM1 VNN1 VTN VWF
